Paper: PMC7391373
Gene lists read by software from the paper's tables and supplementary files (Rummagene). Names were converted to human gene symbols, whatever the organism studied; row order is not kept.

Column: ao0c01256.nxml--monotherapy_groups
Caption: 3.47 IU/L, and bilirubin (0.65 ± 0.2 mg/dL) levels were within the normal range (**Table 4**)  Liver and Kidney Function Tests in Mice Treated with Combination of 9a and Artesunate on D10 and D28aG1G2G3G4G5day 10day 28G6
Genes (6): BAG6 C6orf47 CLIC1 GPANK1 MSH5 PRB3

Column: ao0c01256.nxml--combination_therapy_groups; ao0c01256.nxml--groups
Genes (5): BAG6 C6orf47 CLIC1 GPANK1 PRB3
